Paper: PMC3523039
Gene lists read by software from the paper's tables and supplementary files (Rummagene). Names were converted to human gene symbols, whatever the organism studied; row order is not kept.

Column: 1741-7015-10-108.nxml--Gene_Name
Caption: Table **4**  Altered genes in microarray according to prostatic disease status (overall, OB/OW or lean group)MIRLET7A2MRPL42TC2NCCDC23TPPP3CATSPERBTSPAN8FGF16GADD45BCFHR1STACSNORD45BCFHDRAM1CLDN10SCUBE1FFAR2RNU1-1SNORD116-8XAF1HERC2P4PDXDC2BOLA2SMG1TBC1D3BFAM21CNPIPTBC1D3TBC1D3GNPIPL3HAUS1MIR1977PLCB1MS4A1RPL7L1GOLGA6L10SNORD116-29
Genes (28): XAF1, GADD45B, RPL7L1, FGF16, WASHC2C, CATSPERB, TBC1D3B, GOLGA6L10, TPPP3, MS4A1, SCUBE1, TC2N, MRPL42, NPIPB3, PLCB1, FFAR2, TBC1D3G, DRAM1, SMG1, TSPAN8, CFHR1, CFH, CLDN10, HAUS1, BOLA2, SVBP, STAC, TBC1D3
